Paper: PMC10669788
Gene lists read by software from the paper's tables and supplementary files (Rummagene). Names were converted to human gene symbols, whatever the organism studied; row order is not kept.

Column: biomolecules-13-01638.nxml--mtGene
Caption: OXPHOS proteins involved in the ETC, including complexes I, II, III, IV, and V (**Table 1**)  Proteins encoded by mtDNAND1ND2ND3ND4ND4LND5ND6CyBCOX1COX2COX3ATP6ATP8
Genes (12): MT-ND6 MT-ND4 MT-ND5 MT-ND2 MT-CO3 MT-ND4L MT-ATP6 MT-ND1 MT-ATP8 MT-CO2 MT-CO1 MT-ND3
